Paper: PMC3605585
Gene lists read by software from the paper's tables and supplementary files (Rummagene). Names were converted to human gene symbols, whatever the organism studied; row order is not kept.

Column: mmc2.docx-0-A_Chemokine
Caption: Table S2Functions of chemokines and chemokine receptors changes in mRNA levels detected following ASFV infection
Genes (11): CCL2, CCL3L1, CCL4, CCL5, CCR1, CCR5, CCR7, CXCL10, CXCL2, CXCL8, CXCR4

Column: mmc1.docx-0-Symbol
Caption: Table S1Summary of primers and reaction conditions used in this study
Genes (8): CCL3L1, CCL4, CCL5, CCR7, CXCL10, CXCL2, CXCL8, CXCR4
